Paper: PMC7977595
Gene lists read by software from the paper's tables and supplementary files (Rummagene). Names were converted to human gene symbols, whatever the organism studied; row order is not kept.

Column: 13024_2021_441_MOESM4_ESM.xlsx-Supplementary_File_W-NameA
Caption: Additional file 4:
Genes (220): ABCE1, ACIN1, ACTB, ACTG1, ACTR2, ADRM1, AGO1, AGO2, AHCYL1, AIFM1, AKAP8, AKT1, ANKS4B, ARFGAP1, ARHGEF7, ARPC1B, ARPC2, ATP5PO, ATRX, BAG2, BAG5, CBX3, CCT3, CDC37, CDC42, CDC42EP3, CFAP20, CHD1L, CHGB, CKAP5, CLTC, CNP, COPG2, COQ8A, CSE1L, CSNK1A1, CUEDC1, CYFIP1, DAPK1, DDB1, DFFA, DIS3, DNAJA1, DNM1, DNM1L, DVL1, DVL2, DVL3, DYNC1H1, ECHS1, EEF1A2, EEF1G, EEF2, EIF4EBP1, EMD, EPRS1, FADD, GAK, GNAI2, GSK3B, HACD3, HROB, HSP90AA1, HSP90AB1, HSPA4, HSPA8, HSPA9, KIF2A, KPNB1, LAMP2, LARP4, LARP7, LAS1L, LDHA, LDHB, LGALS8, LMNB1, LMNB2, LRP6, LRRC47, LRRK1, LRRK2, MAP1B, MAP2K3, MAP2K6, MAP2K7, MAPT, MATK, MBP, MDN1, MFN2, MMS19, MOGS, MRPL19, MSH2, MSN, MTHFD2, MYL6, MYL9, MYO1B, MYO1C, MYO1D, NCLN, NDUFAF7, NEK1, NUCLEOLIN, NUP107, NUP133, NUP160, OPA1, PAK6, PCNA, PFKP, PKM, PLEC, PPP1CA, PPP1R8, PPP2R2A, PRDX3, PRKACA, PRKDC, PRKN, PRPF6, PSMD11, PSMD2, PSMD6, PTCD3, PYGB, RAB10, RAB1B, RAB29, RAB32, RAB5B, RAB8A, RAC1, RANBP2, RBBP7, RBM39, RGS2, RHOA, RIF1, RIPK1, RO60, RPL10A, RPL11, RPL12, RPL13, RPL14, RPL19, RPL23, RPL23A, RPL24, RPL3, RPL30, RPL34, RPS11, RPS13, RPS14, RPS15, RPS15A, RPS16, RPS18, RPS2, RPS20, RPS23, RPS27, RPS3, RPS3A, RPS7, RPS8, RUVBL2, SAMHD1, SCFD1, SEC16A, SENP3, SF3B2, SF3B3, SFN, SFXN1, SH3GL1, SH3GL2, SLC25A11, SLC25A22, SLC25A4, SLC25A5, SLC25A6, SNAPIN, SNCA, SPTLC1, SQSTM1, SRPK1, SSR4, STUB1, TCF25, TK1, TP53, TPR, TRADD, TTC27, TUBA1A, TUBA1C, TUBB, TUBB2A, TUBB3, TUBB4A, TUBB4B, TUBB6, TUBG1, TUFM, USP39, VIM, VPS4A, WSB1, YWHAB, YWHAE, YWHAG, YWHAH, YWHAQ, YWHAZ, ZRANB2
